Paper: PMC6408575
Gene lists read by software from the paper's tables and supplementary files (Rummagene). Names were converted to human gene symbols, whatever the organism studied; row order is not kept.

Column: 41408_2019_194_MOESM8_ESM.xlsx-inv_16__vs_CD34-Supplementary_Table_S1a_Differentially_expressed_genes_between_inv_16_AML_blasts_and_normal_CD34_progenitor_cells
Caption: (ChIP) sequencing for histone marks, CBFβ-MYH11 fusion, RUNX1, and GATA2 as described in the **Supplementary Information**  Supplementary Table 1
Genes (1818): AASS ABCA3 ABCA5 ABCD1 ABHD17C ABHD4 ABLIM1 ABLIM3 ACOD1 ACOT11 ACP3 ACP6 ACSF3 ACSM3 ACSS2 ACVR2A ACY3 ADAM22 ADAM8 ADAMDEC1 ADAMTS1 ADAMTS5 ADAMTS6 ADAMTS7 ADAP1 ADAT2 ADCY4 ADCY9 ADD2 ADGRE3 ADGRF5 ADGRG1 ADGRG6 ADGRL1 ADGRL4 ADRA2A AFAP1 AGPAT4 AGR2 AHNAK AHR AHRR AIG1 AK1 AK5 AK6 AKAP12 AKAP13 AKAP19 AKNA AKR1B1 AKT3 ALDH1A1 ALDH3B1 ALDH7A1 ALMS1 ALOX12 ALOX15 ALOX5 ALS2CL AMHR2 AMIGO2 AMMECR1 AMOTL1 ANGPT1 ANGPTL6 ANKHD1 ANKRD30BL ANKRD9 ANKS6 ANO5 ANP32B ANP32E ANPEP ANTXR2 ANXA1 ANXA2 ANXA3 ANXA6 AOAH AOPEP AP1S3 APBA2 APBB1 APBB2 APC APLN APLNR APOBR APOC1 APOE APOL4 APOLD1 AR ARG2 ARHGAP10 ARHGAP12 ARHGAP18 ARHGAP25 ARHGAP26 ARHGAP29 ARHGAP30 ARHGAP31 ARHGAP33 ARHGAP45 ARHGAP6 ARHGEF10 ARHGEF10L ARHGEF11 ARHGEF18 ARHGEF3 ARHGEF39 ARHGEF40 ARL11 ARL3 ARMH1 ARPP21 ARTN ASCL2 ASGR2 ASRGL1 ATAD2B ATAT1 ATG9B ATIC ATP10A ATP1A3 ATP6V1C2 ATP7B ATXN1 AURKB AVP B3GALT4 B3GNT7 BAALC BACE2 BACH1 BACH2 BAG2 BAG3 BAHCC1 BANF1 BANK1 BASP1 BATF BBS5 BCAM BCAS3 BCAS4 BCO2 BDNF BEND4 BEX1 BEX2 BEX3 BIN2 BIRC5 BIRC6 BIVM BLNK BMF BNIP3 BORCS5 BORCS6 BTBD9 BTNL9 C11orf96 C12orf75 C1QA C1QB C1QC C1R C1S C1orf198 C2 C3orf52 C5AR2 C6orf47 C7 C8orf88 C9orf40 C9orf43 CA1 CA11 CA2 CA8 CABLES2 CACHD1 CACNA1H CACNA2D4 CACNB4 CALCOCO2 CALD1 CALHM2 CAMKK1 CAPG CAPN2 CAPRIN2 CARD6 CARD9 CASD1 CASS4 CATSPER1 CAVIN1 CAVIN2 CBFB CC2D1B CCDC112 CCDC134 CCDC136 CCDC149 CCDC152 CCDC175 CCDC34 CCDC50 CCL20 CCL5 CCM2 CCN1 CCN2 CCNA1 CCNA2 CCND2 CCR2 CD101 CD164 CD180 CD19 CD1C CD1D CD1E CD2 CD22 CD24 CD244 CD300C CD37 CD40LG CD5 CD52 CD59 CD5L CD6 CD79A CD81 CD86 CD93 CD96 CDC14B CDC20 CDC42BPA CDC42BPB CDC42BPG CDC6 CDCA5 CDCA8 CDH1 CDH2 CDK1 CDK14 CDK18 CDK2AP1 CDK5R1 CDKN3 CDYL2 CEACAM21 CEACAM4 CEBPZOS CEMIP CENPA CENPH CEP126 CEP295NL CEP350 CERKL CERS4 CFD CFH CFP CGAS CGREF1 CHAC2 CHAMP1 CHD7 CHI3L1 CHIC1 CHMP6 CHPT1 CHRAC1 CHRDL1 CIBAR1 CIITA CIMIP2A CISD2 CISH CKAP2L CKS1B CKS2 CLCN4 CLDN10 CLDN5 CLEC10A CLEC1B CLEC4A CLEC4D CLEC4G CLGN CLIP2 CLIP3 CLTCL1 CLU CMBL CMTM4 CMTM5 CNN2 CNN3 CNR2 CNRIP1 CNST COBLL1 COCH COL18A1 COL24A1 COL4A5 COL5A1 COL7A1 COL9A2 COLEC12 CORO1A CORO1B CPEB2 CPED1 CPM CPNE7 CPNE8 CPVL CR1 CR1L CRACR2A CREM CRHBP CRIM1 CRIP1 CRISPLD1 CRPPA CRYBG3 CSF1 CSF1R CSGALNACT1 CSKMT CSMD1 CSPG4 CTNNAL1 CTSA CTSF CTSG CTTN CTTNBP2 CTTNBP2NL CXADR CXCL1 CXCL12 CXCL2 CXCL3 CYB5D1 CYBB CYFIP2 CYGB CYP2E1 CYP2S1 CYREN CYTH1 CYTH4 CYTIP CYYR1 DAGLA DAPK1 DAPP1 DBI DCANP1 DCBLD1 DCLK2 DCN DDAH1 DDI2 DDIT4 DDO DENND2C DENND3 DENND5B DENND6B DEPDC1 DEPDC1B DEPDC7 DERL3 DGKG DHFR DHRS3 DHRS9 DHX58 DHX8 DIAPH2 DISC1 DLC1 DLGAP5 DLK1 DLL1 DMXL2 DNAH14 DNAJA4 DNAJC12 DNAJC6 DNASE1L3 DNM3 DNMT3B DNTT DOCK11 DOCK2 DOCK4 DOCK5 DOCK8 DOK1 DOK2 DOK4 DOK6 DPEP2 DPP4 DPPA4 DPY19L1 DPY19L2 DPYD DSC2 DSCC1 DSE DSEL DSG2 DST DSTN DTD1 DTX1 DTX3 DUSP10 DUSP8 DUT DYNC1H1 DYNLT3 E2F5 E2F7 E2F8 EBF1 EBPL ECE1 ECM1 EEF1E1 EEPD1 EGR1 EHD4 EIF1B EIF3J EIF5A2 EIF5B ELL2 ELMO1 ELOVL6 ELOVL7 EMCN EMD EMID1 EMILIN1 EMILIN2 EML5 EML6 EMP1 EMP2 ENAH ENO2 ENO3 ENPP4 EPB41L3 EPB41L4A EPB41L5 EPCAM EPHB2 EPHX2 EPN2 EPOR ERC1 ERCC5 EREG ERH ESYT1 EVA1C EVC EVPL EXOC3L4 EXPH5 F11R F13A1 F2R F2RL2 FABP4 FABP5 FAM110B FAM114A1 FAM161A FAM169A FAM171A1 FAM171B FAM178B FAM20C FAM241A FAM3C FAM43A FAT4 FBN1 FBXO43 FCER2 FCGR1A FCGR2B FERMT1 FERMT2 FES FGD2 FGD5 FGD6 FGGY FICD FKBP10 FKBP11 FKBP14 FKBP15 FKBP1A FLCN FLII FLNA FLNB FLNC FLT1 FLVCR2 FMN1 FN3K FNDC10 FNDC3B FOCAD FOLR2 FOSL1 FOXM1 FRA10AC1 FREM1 FRRS1 FRY FSCN1 FSTL1 FUOM FUS FXYD6 FYCO1 FZD1 FZD2 FZD3 FZD4 GABBR1 GAD1 GAL3ST4 GALNT12 GAMT GAR1 GARIN1A GAS2L3 GAS7 GATA1 GATM GBP2 GBP3 GBP5 GCH1 GCLM GCNT4 GEM GET1 GFI1 GGH GGT1 GGT5 GHRL GIMAP2 GIMAP6 GIMAP8 GINS1 GKAP1 GLCCI1 GLIPR1 GLIPR2 GMIP GNAZ GNG7 GNLY GNPDA1 GOLGA8A GOLGA8B GOLGA8N GOLM1 GOLT1B GP1BA GP5 GP6 GPA33 GPAT3 GPATCH4 GPC2 GPHN GPLD1 GPR12 GPR155 GPR160 GPR162 GPR173 GPR174 GPR176 GPR52 GPR68 GPR75 GPX1 GRAP2 GRK4 GRN GSN GSTM2 GSTM3 GSTM5 GTF2A2 GTF3C1 GTSE1 GUCY1A1 GULP1 GYPA H1-0 H1-2 H1-3 H1-4 H1-5 H2AC11 H2AC12 H2AC13 H2AC14 H2AC15 H2AC16 H2AC17 H2AC20 H2AC21 H2AC25 H2AC4 H2AC6 H2AC8 H2BC11 H2BC12 H2BC13 H2BC14 H2BC15 H2BC17 H2BC18 H2BC21 H2BC3 H2BC5 H2BC9 H3C1 H3C10 H3C11 H3C12 H3C13 H3C2 H3C3 H3C4 H3C6 H3C7 H3C8 H4C1 H4C11 H4C12 H4C13 H4C16 H4C2 H4C3 H4C4 H4C5 H4C6 H4C8 H4C9 HAVCR2 HBD HBG2 HBQ1 HCK HCST HDGFL3 HDX HEG1 HELZ2 HERC1 HES1 HGF HIGD1A HIP1 HIP1R HLF HLX HMGA2 HMGB1 HMGB3 HMGCL HMGN5 HMMR HMOX2 HNMT HNRNPA1 HNRNPA2B1 HNRNPA3 HNRNPAB HNRNPD HNRNPH3 HNRNPUL2 HOMER1 HOMER3 HOOK1 HOXA3 HOXA5 HOXA7 HPCAL1 HPRT1 HPS6 HR HRH2 HS1BP3 HSD17B14 HSP90AA1 HSPA4L HSPA5 HSPE1 HTR2A HTRA3 HVCN1 ICAM5 ID2 IFI30 IFI35 IFITM10 IFITM2 IGF1R IGFBP5 IGFLR1 IGLL1 IGSF3 IKBKE IKZF3 IL10RA IL12RB1 IL12RB2 IL13RA1 IL15 IL15RA IL17RA IL1A IL1R1 IL1RAP IL27RA IL4R IL6 IL7 INAFM2 INKA1 INPP4B INSIG2 INVS IPCEF1 IQGAP1 IQGAP2 IQSEC2 IQSEC3 IRF5 IRF6 IRS1 ISG15 ITGA2B ITGA5 ITGA9 ITGAL ITGB2 ITGB3 ITGB7 ITM2A ITPKB ITPR1 ITPR2 ITPR3 ITPRIPL2 JAG1 JAG2 JAKMIP2 JAM3 JCAD JCHAIN JDP2 JMY JUND KALRN KANK2 KANTR KATNIP KAZN KBTBD11 KCNA3 KCNAB3 KCNE3 KCNE5 KCNH2 KCNJ2 KCNK5 KCNT2 KCTD1 KDM5B KDM7A KEL KIAA0513 KIAA0825 KIAA0930 KIF11 KIF14 KIF18B KIF21A KIF26B KIF3A KIF5A KL KLF10 KLF12 KLF5 KLF8 KRABD3 KREMEN1 KRT10 KRT17 KRT18 KRT8 KSR1 KYNU LAMB2 LAPTM4A LAPTM4B LCOR LDLRAD3 LEF1 LEKR1 LEPR LGALS1 LGALS12 LGALS2 LGMN LGR4 LHFPL2 LHFPL6 LHPP LILRA1 LILRB5 LIMCH1 LIN7A LINGO3 LIPC LIPE LIPH LNPEP LOX LOXL3 LPAR1 LPAR5 LPXN LRATD2 LRIG1 LRMDA LRP10 LRP4 LRP6 LRRC25 LRRC32 LRRC56 LRRC75A LRRC8A LRRCC1 LRRK1 LRTOMT LSM3 LSM5 LST1 LTBP1 LTBR LUZP1 LY6E LY6G5B LY6G6D LY6G6F LY86 LY9 LYST LYVE1 LZTS3 MACF1 MACROD1 MACROH2A2 MAD2L1 MAFF MAGI2 MAGI3 MAGOH MAMDC2 MAML2 MAML3 MAN1C1 MAP1B MAP3K1 MAP3K13 MAP9 MAPK1IP1L MAPKBP1 MAPRE3 MARCHF1 MARCHF2 MARCHF9 MARCKS MATCAP2 MB21D2 MBOAT2 MCMDC2 MCOLN2 MECOM MED12L MEFV MEGF10 METRN MEX3A MFAP3L MFGE8 MGA MICAL2 MICALL2 MICU3 MIEF2 MINDY1 MINPP1 MIPOL1 MIS18A MISO1 MLF1 MLKL MLYCD MMD MME MMP14 MMP17 MMP2 MMP28 MMRN2 MN1 MND1 MOB1B MOB3B MOB3C MORC4 MPDZ MPHOSPH6 MPIG6B MPL MPP7 MPPED2 MPV17L MRTFA MS4A14 MS4A3 MSI2 MSLN MT1X MTARC1 MTCL1 MTCL2 MTMR11 MTSS1 MTX3 MVK MVP MYADM MYBL2 MYCBPAP MYCL MYCT1 MYEF2 MYH10 MYH11 MYH9 MYL4 MYLK MYO10 MYO1C MYO1F MYO1G MYO6 MYO9A MYOF MZT1 N4BP3 NAALADL1 NABP1 NAGA NAIP NAP1L3 NAP1L5 NBAS NBEAL1 NBPF10 NCAPG NCF1 NCF2 NCF4 NCKAP1 NCOA3 NCOA4 NDFIP1 NDST1 NDST3 NECAB1 NEDD4L NEGR1 NEIL1 NEK11 NEK2 NEK6 NEU4 NEURL1 NEURL1B NFAM1 NFIA NFIB NHERF2 NHSL2 NIBAN1 NIBAN2 NID1 NID2 NIN NIPSNAP3B NLGN2 NLRC4 NLRP1 NLRP12 NMNAT3 NOL4L NOTCH2 NOTCH4 NOXA1 NPDC1 NPIPA1 NPIPB11 NPIPB3 NPW NQO1 NR2F1 NR4A1 NR4A3 NR6A1 NRARP NRBP2 NREP NRGN NRP1 NRROS NRSN2 NSRP1 NT5DC2 NT5DC3 NT5E NTHL1 NTRK1 NUCKS1 NUCLEOLIN NUDT11 NUDT14 NUDT15 NUDT18 NUF2 NUP62CL NUS1 OAS1 OAS2 OAS3 OAT OCLN OIP5 OLFM1 OLFML2A ORAI1 ORC6 OSBPL1A OSBPL5 OSCAR OSM OTUD7B OXCT1 P3H3 P3H4 PABIR2 PABPC1 PABPC1L PAFAH2 PAICS PAIP2B PAOX PAPPA PAPSS2 PAQR3 PARD3 PARD3B PARD6A PARD6B PARP12 PARS2 PATJ PAWR PAX5 PBK PBX1 PCBP4 PCDH9 PCGF5 PCLAF PCNX2 PCSK5 PCSK6 PCYT1B PDE3A PDE3B PDE5A PDE7B PDE8B PDGFD PDK4 PDZD2 PDZD8 PECR PEG3 PELI2 PER3 PF4 PF4V1 PFKFB4 PFKM PFKP PGAP1 PGAP4 PGM1 PGM5 PGRMC2 PHF3 PHGDH PHKA1 PHLDA1 PHLDB2 PID1 PIEZO2 PIF1 PIK3IP1 PIK3R3 PIK3R6 PITPNM1 PITPNM2 PKHD1L1 PKIA PKLR PKP2 PLA2G12A PLA2G15 PLAG1 PLCB1 PLCB4 PLCD3 PLCL1 PLD1 PLD6 PLEKHA1 PLEKHA4 PLEKHA8 PLEKHF1 PLEKHG1 PLEKHG3 PLEKHG4B PLEKHH3 PLEKHO1 PLEKHO2 PLOD1 PLOD2 PLPP3 PLS1 PLS3 PLSCR4 PLXNB2 PLXNC1 PNPLA3 PNPLA6 PODXL PODXL2 POGLUT2 POLE2 POLR3G POMK PON2 POU2AF1 PPBP PPDPF PPFIA3 PPIC PPIF PPL PPM1H PPP1R14A PPP1R9A PPP1R9B PPT2 PRAF2 PRAG1 PRDM5 PRDX2 PRELID3A PRELID3B PREX1 PREX2 PRF1 PRG4 PRICKLE2 PRKAR2B PRKCB PRKCH PRKG1 PRKG2 PROS1 PROSER1 PRPF38B PRPF40B PRPS1 PRR5L PRR7 PRRG1 PRSS23 PRTN3 PRX PRXL2A PSAT1 PSD PSIP1 PSMC3IP PSRC1 PTAFR PTGDR2 PTGER3 PTGES3 PTGFRN PTGIR PTH2R PTK2 PTMS PTP4A1 PTP4A3 PTPN13 PTPN14 PTPN6 PTPRB PTPRC PTPRD PTPRH PTPRJ PTPRM PTPRO PVR PXDN PYGB PYGL QDPR QSOX1 RAB11FIP5 RAB23 RAB29 RAB38 RAB39B RAB3C RAB3IP RAB6B RAB9B RABL2B RAC3 RAD51AP1 RAD54L RADX RAG1 RAG2 RALGPS2 RAMP1 RANBP17 RARG RARRES2 RASGRP4 RASIP1 RASSF4 RASSF7 RBFOX2 RBM15 RBM38 RBPMS2 RCAN1 RCHY1 REC8 RECK RELL2 REN RESF1 RETREG1 REXO2 RFFL RFK RFXAP RGL4 RGS14 RGS16 RGS3 RGS5 RGS6 RHAG RHBDF1 RHCE RHD RHEX RHOBTB1 RHOC RHOU RIPOR3 RNASE3 RNASE4 RNF213 RNF43 RNH1 ROBO1 RPH3AL RPS16 RPS6KA2 RPS6KC1 RPS6KL1 RPTOR RRM2 RRP8 RTKN2 RTL5 RTL8A RTL8B RTL8C RTP4 RUBCNL RUFY1 RUMY2 RUNX3 RUSC2 RXFP1 RYR2 RYR3 S100A10 S100A9 S100Z SACK1A SACK1D SALL2 SAMD9 SAMHD1 SARDH SARM1 SASH1 SC5D SCAI SCAMP5 SCD SCML1 SCN9A SCNN1D SCOC SCPEP1 SCRN1 SCUBE1 SEC11C SEC14L2 SEC14L4 SEC61G SEC62 SEC63 SEL1L3 SELENOP SELP SELPLG SEMA3C SEMA6A SEPTIN1 SERPINB10 SERPINE1 SERPINE2 SERPINF1 SERPINF2 SESTD1 SETX SF1 SFMBT1 SFMBT2 SFT2D2 SFXN1 SFXN2 SFXN3 SGMS2 SGO1 SGPP1 SGSH SH2D1A SH2D4B SH3BGRL2 SH3BGRL3 SH3BP4 SH3BP5 SH3PXD2A SH3TC2 SHANK1 SHANK3 SIGLEC9 SIK1 SIPA1L1 SKA1 SKA2 SKA3 SKIL SLA SLAIN1 SLAMF6 SLC16A1 SLC16A2 SLC16A5 SLC16A6 SLC16A9 SLC18B1 SLC22A15 SLC22A17 SLC23A1 SLC25A21 SLC25A27 SLC25A33 SLC26A11 SLC27A3 SLC27A6 SLC29A2 SLC2A10 SLC2A4RG SLC2A6 SLC2A9 SLC31A2 SLC35D3 SLC36A1 SLC36A4 SLC37A2 SLC38A1 SLC38A5 SLC39A14 SLC40A1 SLC45A3 SLC52A3 SLC5A3 SLC66A1 SLC6A12 SLC6A9 SLC9A9 SLC9B2 SLCO3A1 SLCO4C1 SLCO5A1 SLFN12 SLFN5 SLITRK4 SLX4IP SMAD7 SMARCA2 SMARCD3 SMIM10 SMPDL3A SMYD3 SNAI3 SNRPE SNRPF SNX22 SNX24 SNX29 SOCS2 SOD2 SORBS1 SOWAHD SPACA9 SPAG16 SPARC SPARCL1 SPATA6 SPATS2L SPC25 SPCS2 SPECC1 SPIN3 SPINT2 SPIRE1 SPON2 SPTSSA SPX SQOR SRC SRGAP1 SRGAP2B SRGAP3 SRP9 SRR SRRM1 SSBP3 SSC5D ST18 ST3GAL2 ST6GAL2 ST6GALNAC1 STAB1 STAB2 STAC STAG3 STARD13 STARD4 STARD8 STAT2 STK33 STMP1 STON1 STON2 STUM STX16 STXBP1 STXBP5 SULF2 SUMO4 SUSD1 SUSD3 SVIL SVIP SYAP1 SYCP2 SYDE2 SYNE3 SYNGAP1 SYTL4 TAF13 TAF15 TAF9B TAFA2 TAGAP TAMALIN TANC2 TANGO6 TAPBPL TAS2R19 TAS2R30 TAS2R31 TASL TBC1D12 TBC1D13 TBC1D2 TBC1D4 TBC1D8 TBC1D8B TBC1D9B TBXA2R TC2N TCEAL9 TCF4 TCIRG1 TCN2 TCP11L1 TCP11L2 TDRD9 TDRP TEC TECPR2 TEK TENT4B TENT5C TEP1 TERT TEX9 TFR2 TFRC TGM2 THBS1 THEMIS2 THRB TIFAB TIMD4 TIMP1 TIMP3 TIPE2 TJP2 TLCD3A TLCD4 TLR1 TLR6 TLR7 TLR8 TMCC2 TMED8 TMEM102 TMEM106C TMEM107 TMEM14A TMEM163 TMEM170B TMEM184A TMEM217 TMEM231 TMEM237 TMEM254 TMEM40 TMEM45A TMEM51 TMEM67 TMEM71 TMEM88 TMEM8B TMEM98 TMOD1 TMPPE TMPRSS13 TMSB10 TMTC1 TMTC2 TNFRSF10A TNFRSF11A TNFRSF19 TNFRSF4 TNFSF13 TNIP1 TNS2 TNS3 TOGARAM2 TOM1 TOM1L1 TOP2A TOP6BL TP53I3 TP53INP1 TP53INP2 TPD52 TPK1 TPM1 TPPP3 TRAF3IP3 TRAT1 TREM2 TRIM16 TRIM32 TRIM47 TRIM71 TRIO TRIP6 TRO TROAP TRPC1 TRPC6 TRPM2 TRPS1 TRPV2 TSLIG3B TSPAN13 TSPAN14 TSPAN18 TSPAN32 TSPAN5 TSPAN6 TSPYL2 TSPYL5 TTC39B TTC8 TTLL7 TUBA8 TUBB1 TUFT1 TULP4 TUSC1 TUT7 TXLNB TXNIP TXNRD3 TYMP TYMS TYROBP U2AF1 UACA UAP1 UBASH3B UBE2B UBE2C UBE2E3 UBE2K UBE2V2 UBLCP1 UBR4 UBTD1 UBTD2 UBXN10 UCHL1 UGGT2 UGT3A2 ULK4 UMODL1 UNC13B UNC93B1 UPF3A UPF3B USP45 UTRN VAMP2 VAV2 VCAM1 VCL VEGFA VLDLR VPREB1 VPREB3 VPS13B VPS13D VPS18 VSIR VSTM1 VWA2 VWDE VWF WASF1 WASF3 WBP1 WDFY3 WDFY4 WDR17 WDR35 WDR49 WDR7 WDR81 WFS1 WLS WNT5B WWC3 XK XRCC2 YPEL2 YWHAE ZACN ZBED8 ZBTB16 ZBTB37 ZBTB7B ZC2HC1A ZC3H10 ZDBF2 ZDHHC1 ZER1 ZFAT ZFPM2 ZFYVE1 ZFYVE26 ZFYVE9 ZG16B ZHX2 ZMAT1 ZMAT3 ZNF10 ZNF141 ZNF154 ZNF185 ZNF217 ZNF221 ZNF229 ZNF300 ZNF322 ZNF331 ZNF334 ZNF354C ZNF366 ZNF367 ZNF407 ZNF436 ZNF460 ZNF490 ZNF496 ZNF503 ZNF516 ZNF521 ZNF526 ZNF532 ZNF564 ZNF608 ZNF609 ZNF662 ZNF664 ZNF667 ZNF699 ZNF711 ZNF79 ZNF792 ZNF793 ZNF81 ZNF814 ZNF91 ZSCAN20 ZSWIM3
